Paper: PMC3664466
Gene lists read by software from the paper's tables and supplementary files (Rummagene). Names were converted to human gene symbols, whatever the organism studied; row order is not kept.

Column: CG-14-166.nxml--Gene
Caption: **1**  DNA Methylation and Histone Modifications in Ocular DiseasesIL17RCGSTM1 and GSTM5CRYAATGM2MMP2CD24MSH6, CD44, PAX5, ATA5, TP53, VHL, GSTP1, GMT, RB1, and CDKN2CXCR4Sod2
Genes (6): CRYAA MMP2 IL17RC CXCR4 TGM2 CD24
